Paper: PMC8495169
Gene lists read by software from the paper's tables and supplementary files (Rummagene). Names were converted to human gene symbols, whatever the organism studied; row order is not kept.

Column: fcell-09-700661.nxml--R
Caption: CD28, CD80, PDCD1LG2, and CD86 (r > 0, ∗∗∗p < 0.001) (Figure 3F and **Table 1**)  The relationship between TLR4 gene expression in KIRC, SKCM, STAD, TGCT, UCEC and immune checkpointICOSCTLA4CD28CD80PDCD1LG2CD86
Genes (6): CTLA4, CD86, ICOS, PDCD1LG2, CD80, CD28
